Gene lists read by software from the paper's tables and supplementary files (Rummagene). Names were converted to human gene symbols, whatever the organism studied; row order is not kept.

Genes (18): KMT2C, ARID2, BRCA2, ASXL1, BCOR, STAG2, SMARCA4, FGFR3, CREBBP, TP53, ARID1B, ATRX, ABL1, ARID1A, KDM6A, NRAS, AKT1, NCOR1
Column: v1.xml-Table_2-Frequency

Paper: PMC3973132
